Paper: PMC5993489
Source: Rummagene, which extracts columns of genes from supplementary tables. Genes are given as human symbols even where the study used another organism, and not in the table's order.

Column: koni-07-07-1445452-s001.docx-1-Table_S2_Panel_of_gene_expression_assays_1
Caption: 2017ONCOIMM0613R1-file002.docx
Genes (14): MYC CA12 IFNG ATP6V0A1 GAPDH CA9 VIM ATP6V1H CDH1 CCL22 ATP6V1A IL6 ATP6V1C1 TNF
